Paper: PMC3873387
Gene lists read by software from the paper's tables and supplementary files (Rummagene). Names were converted to human gene symbols, whatever the organism studied; row order is not kept.

Column: pone.0083495.s008.xls-Sheet1-Unnamed_1
Caption: data set GSE3629, which includes both UC and CRC expression data, 24 differential genes (**Table S3**)  Differential gene list using GSE3629 data set with FDR<0.1 using SAM.(XLS)  Click here for additional data file
Genes (20): SP140 FANCF KLK10 SSX2 C6orf141 WBP11 EEF1E1 DNAJC17 SSBP3 PTX3 RPS15 CNN3 ZNF572 FNDC1 OS9 CA4 PRF1 OR5J2 DNAJB7 OAZ1

Column: pone.0083495.s007.xls-Sheet1-Table_S2
Caption: genes were altered in expression at the mRNA level as examined by real-time PCR (**Table S2**)  Expression of some core TFs together with their dysregulated genes at the mRNA level in cell line model. Cells were treated with two kinds of LSMCM for 48 h (the supernatant of THP-1 cells which were treated with 50 ng/ml and 100 ng/ml LPS respectively). Gene expression showing at least 1.5 fold change was recognized as being significantly altered. A relationship is observed as dysregulated if no less than one node it connects is significantly altered in expression in at least one colon cell line as examined by real-time PCR. Consistent results from independent real-time PCR assays were obtained. #undetected. Gene TGFBR2 and PTGER2 are shown in bold, which are used for further analysis (Figure 6G∼H in main text).(XLS)  Click here for additional data file
Genes (6): RUNX3 XBP1 STAT3 PBX1 TCF7L2 GFI1

Column: pone.0083495.s007.xls-Sheet1-Unnamed_1
Genes (22): MUC2 PTPRH TYMS IL1B TGFBR2 SMAD2 C5 BUB1B CXCL13 CXCR4 ARHGEF4 CD40 PTGER2 CHST2 HDAC5 MT-CO1 TLR8 CCR7 IL23R NAT1 AKT1 RPS9
